Paper: PMC12203776
Gene lists read by software from the paper's tables and supplementary files (Rummagene). Names were converted to human gene symbols, whatever the organism studied; row order is not kept.

Column: Supplementary_table.xlsx-Blad1-Mutation
Genes (5): ATP1A1 ATP2B3 CACNA1D CTNNB1 KCNJ5
